Paper: PMC12747656
Gene lists read by software from the paper's tables and supplementary files (Rummagene). Names were converted to human gene symbols, whatever the organism studied; row order is not kept.

Column: KSA-34-17.nxml-Table_2-Gene_s
Genes (7): ITGB2 IL6 MMP3 COL12A1 VEGFA COL5A1 COL1A1
